Paper: PMC9136713
Gene lists read by software from the paper's tables and supplementary files (Rummagene). Names were converted to human gene symbols, whatever the organism studied; row order is not kept.

Column: v1.xml-Table_1-Unnamed_0
Genes (13): HNF4A, LDLR, APOB, PCSK9, LCAT, CD300LG, LIPG, ABCA6, APOC3, CETP, LPL, MAP1A, ANGPTL4
